Gene lists read by software from the paper's tables and supplementary files (Rummagene). Names were converted to human gene symbols, whatever the organism studied; row order is not kept.

Genes (15): ACTB CDH1 EGFR ESR1 ESR2 F11R IGF1R MMP14 MMP2 MMP7 MMP9 SDC1 SDC4 SNAI2 VIM
Column: cancers-17-03512.nxml-Table_1-Gene

Paper: PMC12606745
